Gene lists read by software from the paper's tables and supplementary files (Rummagene). Names were converted to human gene symbols, whatever the organism studied; row order is not kept.

Genes (5): BGLAP, VEGFA, MMP2, RUNX2, ROCK1
Column: 13020_2022_Article_569.nxml--Genes
Caption: MC3T3-E**1**  The PCR primers of osteogenic and angiogenic genesMouse GAPDHRUNX2OCNALPHuman GAPDHHIF-1αMMP-2ROCK1VEGF

Paper: PMC8862395
